Paper: PMC9938542
Gene lists read by software from the paper's tables and supplementary files (Rummagene). Names were converted to human gene symbols, whatever the organism studied; row order is not kept.

Column: biol-2022-0549-st.xlsx-TableS1-Unnamed_2
Caption: Supplementary Tables
Genes (169): ACKR1, ATG4A, ABCB6, GLRX3, LCN2, EIF2AK1, BLVRB, NDUFS2, SOD1, ARL2BP, SLC39A14, BCAM, NDUFS1, BTG2, CISD1, STEAP2, EPB42, NEO1, RSAD1, ADIPOR1, POLD1, IFNG, IREB2, ACO2, SLC22A17, DDX11, SLC11A1, MCOLN1, AQP3, STEAP1, FECH, SLC25A37, CIAO3, LIAS, BNIP3L, BMP6, EXO5, MUTYH, RSAD2, NEDD8, GDF2, TTYH1, CDK5RAP1, NUBPL, NDUFS8, SLC25A28, HPX, ATP7A, HEPH, PRIM2, MELTF, ALDH6A1, FTL, ACSL6, TF, ALAD, ABCG2, AIFM3, ERCC2, SLC46A1, ATP6V0A2, MOCS1, ISCU, CIAPIN1, UQCRFS1, ACP5, TFRC, SCARA5, STEAP4, REV3L, CYBRD1, NDFIP1, DNA2, SLC40A1, HFE, SRI, ELP3, FXN, FLVCR2, MT2A, ATP13A2, SLC48A1, VMA12, FTMT, TYW1B, HJV, TYW1, ADD1, ISCA1, AHSP, BTBD9, ALAS2, ABCB7, SLC11A2, STEAP3, GLRX5, CP, HEPHL1, BSG, HMOX2, TMPRSS6, CISD2, HYAL2, EPAS1, FBXL5, FTHL17, NUBP1, FDX2, RTEL1, ACO1, VMA22, NDUFS7, BPGM, ALDH1L1, BDH2, ATP6V0A1, NCOA4, BACH1, HRG, PPAT, SMAD4, HMOX1, CISD3, CDKAL1, FLVCR1, ADD2, ERFE, ATP6V1G1, BMP2K, ASNS, ISCA2, LTF, AOX1, ATP6V1A, NUBP2, DPYD, NDUFV1, POLE, ANK1, HAMP, CUL1, ATP6V0D1, RHAG, FTH1, SDHB, POLA1, CAND1, NFU1, TTC7A, GLRX2, ATP6AP1, HIF1A, XDH, ETFDH, TFR2, NTHL1, BRIP1, ARHGEF12, MMGT1, SKP1, PICALM, NDUFV2, RFESD, ASIC3, AGPAT4, BLVRA, MYC, FDX1, B2M

Column: biol-2022-0549-st.xlsx-TableS1-Unnamed_5
Caption: Supplementary Tables
Genes (170): LPIN2, SLC6A8, KEL, NFE2L1, CAST, TNRC6B, GATA1, FBXO9, RHD, CPOX, CCDC28A, CA2, PIGQ, PRDX2, ATP6V1D, CDC27, EPOR, BTRC, SDCBP, ATP6V0D2, OSBP2, ATP6V1C1, FBXO7, GYPA, RNF19A, GCLM, ATP6V0A4, LAMP2, CTSB, CTNS, HBQ1, GYPB, HEBP1, MFHAS1, GAPVD1, H4C3, SMOX, GCLC, TRIM10, CA1, GDE1, RBM38, SEC14L1, HAGH, GYPE, ELL2, SNCA, KDM7A, XK, MAP2K3, HBB, CDR2, ERMAP, SLC4A1, RHCE, FBXO34, TMCC2, MARCHF8, UBAC1, HMBS, H1-0, HTRA2, SLC30A1, ATP6V1B1, SLC66A2, SLC30A10, PPP2R5B, ATP6V0B, XPO7, ATP6V0C, FN3K, DAAM1, TNS1, UROD, RAP1GAP, SPTA1, EZH1, SLC6A9, YPEL5, GMPS, C3, MXI1, MPP1, DMTN, NFE2, MARK3, P4HA2, NARF, SPTB, MGST3, ATP6V1E1, KAT2B, OPTN, CCND3, VEZF1, SLC10A3, SLC22A4, CAT, UCP2, HDGF, TAL1, SELENBP1, TFDP2, UROS, MKRN1, PC, EPB41, LMO2, SYNJ1, FOXO3, ATP6V1E2, ATP6V0E1, NEK7, PGLS, TENT5C, TYR, RNF123, RBM5, ENDOD1, SIDT2, FOXJ2, KLF3, TRIM58, DCAF11, DCUN1D1, MBOAT2, CLCN3, RCL1, MOSPD1, ATP6V0E2, NUDT4, CLIC2, SLC25A38, PSMD9, TSPO2, RIOK3, SLC7A11, ICAM4, KLF1, PPOX, DCAF10, SLC2A1, TMEM9B, E2F2, MYL4, USP15, LRP10, TSPAN5, RANBP10, ATP6V1B2, ATP6V1C2, RAD23A, FTCD, MOCOS, PDZK1IP1, HTATIP2, TRAK2, GYPC, HBD, KHNYN, HBZ, CIRSR, MINPP1, CTSE, NR3C1, IGSF3, MARCHF2, TOP1, NNT, TCEA1

Column: biol-2022-0549-st.xlsx-TableS1-Unnamed_8
Caption: Supplementary Tables
Genes (168): TH, CYP3A43, TET2, CYP2A13, CYP11B2, ALOX15B, CYP2D6, CYP46A1, P3H3, CYP51A1, EGLN2, UBA52, ADI1, P3H1, SRRD, MSMO1, ALKBH2, P3H2, AMBP, ATP6V1G3, CYP8B1, ABAT, NECTIN1, MIOX, CYP4F2, EGLN3, UGT1A1, CYP17A1, CYP2C8, CYP39A1, FA2H, CYP27C1, CYP21A2, DRD2, OGFOD2, CYP4F22, JMJD6, EGLN1, TET1, PHYH, CYP2S1, CYP27B1, ATP6V1G2, RPS27A, CLTC, APBB1, TMLHE, CH25H, CYP4V2, CYP2D7, CYP2F1, P4HTM, REP15, TPH1, CYP3A4, CYP2U1, DNAJC24, CYP3A7, ALOX5, PPEF2, KDM3A, CYP2C19, SC5D, CYP1B1, CYP4X1, MAP1LC3A, CCND1, PDX1, P4HA3, CYP2C9, RIOX1, CYP4A11, CYP4B1, HIF1AN, AGMO, CYP2A6, CYP2J2, ATP5IF1, CYP24A1, ATP6V1H, SCD, CCNB1, SFXN1, CYP1A1, ALOX12, ABCE1, SCD5, PLOD2, CYP11B1, SLC25A39, PAH, CYP20A1, PHF2, CYP4A22, CYP4F11, CYP2E1, UBB, TMEM14C, OGFOD3, PHF8, TFF1, CYP3A5, CYGB, CYP2B6, ARHGAP1, RAB11B, CALR, ATP6V1F, CYP26B1, HBA1, CYP4F12, CYP26A1, DOHH, RRM2, BCL2, CYP1A2, CYP2W1, CYP26C1, LMTK2, BECN1, CYP2A7, CYP7B1, FTO, ALAS1, TBXAS1, ALKBH1, HBA2, HAAO, SLC6A3, CYP19A1, ALOXE3, COX15, CYP4F8, ALOX12B, COX10, P4HA1, CYP11A1, OGFOD1, ALKBH3, PLOD1, IBA57, TSPO, CYP7A1, CYP4F3, UBC, ALOX15, CDO1, CYP2R1, TPH2, DNM2, TET3, PLOD3, CYP27A1, TCIRG1, G6PD, MDM2, ETHE1, CYP2C18, ALKBH8, UGT1A4, TYW5, FAXDC2, TFAP2A, C1QA, PTGIS, BBOX1, CYP4Z1, PPEF1

Column: biol-2022-0549-st.xlsx-TableS2-Table_S2_The_AUC_values_of_the_21_genes_in_ROC_analysis_between_sepsis_and_healthy_subjects; biol-2022-0549-st.xlsx-TableS3-Table_S3_The_AUC_values_of_the_21_genes_in_ROC_analysis_between_sepsis_and_non-sepsis_diseases; biol-2022-0549-st.xlsx-TableS4-Table_S4_The_AUC_values_of_the_21_genes_in_ROC_analysis_between_severe_forms_and_mild_forms_of_sepsis; biol-2022-0549.nxml--Gene
Caption: Supplementary Tables
Genes (21): TSPO, NFE2, LTF, CA1, CISD2, RHAG, ATP6V1C1, FTO, AHSP, SLC22A4, LCN2, BCL2, FLVCR2, ALOX15, GYPA, CYP4V2, GCLM, MBOAT2, CYP1B1, CLIC2, ELL2

Column: biol-2022-0549-st.xlsx-TableS6-Table_S6_Summary_of_defferentially_expressed_genes_DEGs_in_Sepsis-Healthy_Sepsis-Noninfectious_comparisons_in_GSE134347_dataset
Caption: Supplementary Tables
Genes (1707): TTC9, ME2, NMI, EBLN2, BANK1, CSGALNACT2, PLSCR1, IL4R, KLF2, TCL1A, ZBED11, TMEM109, UBE2J1, LSG1, DDX24, THOC3, YIPF1, SEC24A, ELANE, PGK1, SAMD3, RPSA, HNRNPA1L2, KIAA0825, RAB32, LPXN, ZNF792, PIGU, LRBA, NPIPB6, TMBIM4, SYNE2, BTLA, CNEP1R1, ERLIN1, PITPNC1, PI4KA, JAK1, GZMK, ATP2B1, HUWE1, RCHY1, NME8, SRSF5, SGMS2, NLRP12, NAT10, SKAP1, EVL, TAF15, RASGRP1, VSIG4, USP32, MAPRE2, MADD, TBC1D4, AP3M2, TMEM116, PMM2, SLC22A4, FAR1, AHNAK, ANKRD34B, NAAA, GPHRB, KAT6B, WDR77, PEX3, NONO, NRDC, TRAM2, BAZ1A, IFI6, ATR, EXOC6B, STXBP5, SLAMF7, PXK, PARP14, TFDP1, SLPI, CD84, SAE1, WDR7, PRDM5, ZNF337, FCAR, MPHOSPH9, RHOH, NPIPB3, NEMP1, SLFN13, MRPS25, PRPF19, TLR8, AATF, PRMT2IP, PPBP, DYNLT5, NFIL3, TRAF3IP3, HEATR6, CD24, AFG2A, SRRM2, UBE2Q2, RNASE3, LAX1, ITPRID2, RAB31, KNL1, PDXDC1, SH3YL1, DUSP6, KLF5, LY86, SFMBT2, SKIC3, RRN3, CMTM6, CD58, IARS1, C3AR1, AK5, SLC39A10, CYP1B1, UTY, DENND2D, ZNF91, AAK1, KIF5B, MPZL1, SUCNR1, P2RY14, XYLT1, RBM6, CLYBL, GARRE1, MAP4K1, ARL17A, RAB1A, WSB1, TLR4, PAN2, LGALS1, MPRIP, TPX2, POLH, LY9, THEMIS, NOL9, EPHX2, RSBN1, IL18, LILRA5, FBXO9, PTGER4, H1-6, MYL9, VAMP3, TRIM25, ZNHIT6, MTR, KLRB1, MTF1, OXNAD1, STK3, EEF1G, SLC2A14, TMEM165, ALPK1, PARP12, ATG3, SIN3A, FGFBP2, LANCL1, CD55, CCND2, CYYR1, OFD1, PRKCH, SPPL2A, GPR171, KLRC4, ERG28, TSPYL2, PLCB2, SDHAF3, GCN1, GPR160, PTPN22, ANKRD9, BLNK, SLC38A1, ITGA5, UTP25, MGA, C16orf54, LILRA3, ALOX15, LDLR, SGTB, PTGDR, ANK3, IKZF1, CUBN, PLA2G4A, DGKE, GPR18, ATP9A, CAPNS2, XRRA1, PPP1R12A, KLRD1, NPIPA8, NPIPA1, PSMA6, CNIH4, NBPF11, ZHX2, IFNAR1, RNF216, CR1, PTPN12, TMEM170B, PHF14, ERN1, ADGRG5, CEACAM6, PLP2, ERAP1, ZAP70, GOT2, SUPT16H, TMSB10, MALT1, CD38, BMX, DEFA1B, CMTM1, HCAR3, PHOSPHO1, SKAP2, SPTB, FOLR3, RCAN3, FGR, RIC8B, ANKRD44, TFB1M, GSDMB, ITPR3, RAB10, LNPK, HMG20A, GALNT3, CLEC7A, DPYD, CENPC, LILRB3, DAAM2, CYB5R4, TASOR2, MEGF9, SMYD2, LBR, NPC1, NKTR, ITGA4, TRMT1L, CHPT1, DDX10, NQO2, VAMP7, GALNT1, CHSY1, CLC, CMAS, AGFG1, GPHRA, DOCK10, TIMM10B, HRH2, MORC2, CMTM4, APOBEC3D, STT3A, EVI2A, TXN, FPR2, MFNG, MPP7, NUP43, TARS3, NBPF15, CD36, ZNF230, ERAP2, ST6GALNAC3, NT5C3A, LYRM1, ZDHHC20, PIK3IP1, GNG5B, FUT7, MACIR, PGM2L1, NBN, PCSK7, TREM1, KLF12, MS4A3, RAD23B, SAMHD1, AGAP4, MYO10, CDIN1, UBXN2B, HLA-DOA, GZMB, URI1, BPGM, CDK5RAP1, NUP155, NUDT4, ELP2, KIR3DS1, HP, CTC1, PFKFB2, CSF1R, IL27RA, HSBP1, CAMP, PRR5L, EIF3A, GIMAP6, HK2, CARD6, SUPV3L1, IL10, LUC7L3, KCNE1, FAM217B, RNF144B, GIMAP7, CEP95, PYGL, MKNK1, MEF2C, GIMAP4, RAB27A, TBK1, SPDYE6, ECH1, NBPF9, DNAJC13, DYNLT1, ARHGEF9, CHD6, LRRFIP2, OXCT1, NFATC3, SYTL2, RALB, BMPR1A, FAM53B, ELP1, PAFAH2, RAB5IF, PILRB, CA5B, TGFBI, HIGD1A, P2RX1, MAF, COG1, CRTAP, HNRNPR, PRKAR2B, GOLGA8B, CDADC1, TMEM167A, GBE1, FOXP1, ITFG2, RNF146, MRPS6, KLRF1, TTC33, PSTPIP2, FURIN, ABCA13, MAPKAPK2, SERPINA1, TTN, SART3, LRRN1, TCERG1, TRERF1, EPHB1, RNF157, PCOLCE2, XCL1, H4C4, CA1, WBP11, ARID1B, LRRN3, GCLM, CST7, MSI2, TAS2R14, EMC2, DDX47, NHERF1, CLEC6A, TRIQK, ZNF17, H2AC8, C1GALT1C1, TRABD2A, CD47, TNRC6C, SLC40A1, HAT1, ABLIM1, PREP, CDKAL1, MYL6, LARS1, CD86, NABP1, TLR2, SULT1B1, POR, SLC1A3, RP2, ZNF154, PRKDC, CAPZA2, RIC3, IFIT1B, SLA, SEC31A, ORM2, PECAM1, SLC37A3, LAMTOR5, EIF1AY, MAPK14, PLIN3, ADAM28, PGD, DDHD2, AGTPBP1, CD177, UBE2F, TIAM1, RTTN, PDCD10, ADAMTS3, EP400, PECR, NTNG2, CHUK, TENM1, CD28, ETS2, TSLIG3B, AZI2, IDI1, DDX18, UBASH3A, FCER1G, MMRN1, MTSS1, RAB13, RPL4, TC2N, CD163, RRP1B, PTCD3, FHIP2A, SERPINB9, EIF3C, UTP4, WDR75, TPP2, PRRC2B, RHD, CDC14A, TTC17, FUBP1, LMAN1, FAM151B, TPST1, GMFG, THEM4, ARLN, PCED1B, PRKACB, ZMAT1, SLC2A3, BASP1, RPL19, SIRPG, E2F3, CDKN2C, NECAB1, PIGL, PARP15, LY75-CD302, JMY, CASD1, PAX5, LRG1, PI3, KBTBD7, HLA-DRB4, PCYT1A, SLC4A7, EIF2AK2, GLT1D1, TARBP1, SELP, TRANK1, STIL, SNX10, NR1D2, NPM1, WWP1, TRMT2B, HK3, OSBPL3, RPA1, KRCC1, MTMR6, IL1RAP, LMNB1, DLD, ALPL, ZNF548, ARRB1, SF3B6, LRRC8B, TAS2R3, MMADHC, UPP1, ARPC3, GNG5, MLKL, OSM, S100A12, MGAT5, ATP11A, FUS, ITPR1, OGFRL1, PILRA, GNLY, RBMX, RB1CC1, EIF3K, RALGAPA2, IKZF2, EIF5B, H3C13, PF4, FUT8, HPRT1, CLEC12B, HSDL2, RASA3, GNAI3, RPS6KA5, ARL14EP, CCNDBP1, GALNT14, HLA-DRA, IL18R1, RALGAPA1, NSUN7, MTHFD2, SIDT1, ELP3, NLRP1, ERMP1, ZNF888, SPTBN1, LBH, ARL17B, TGFBR3, PPP2R5A, NOG, PGM2, ZNF266, MAP3K20, FEM1C, SLC36A4, RNF11, RPL12, FCMR, NPIPB7, FARS2, TUBB, CD6, FCRL3, H2AC4, CA2, BBS9, GNG11, HIF1A, SELENOT, GPRIN3, CD59, ZNF512, SF3B3, LENG8, BTN3A1, RORA, ANO10, GTF3C2, EIF3CL, TOP2A, DACH1, MS4A2, SP4, DOP1A, SPOCK2, PFKFB3, H2AC13, KREMEN1, ENOSF1, DOCK9, AFF3, SNX3, TTC39C, OAS2, TOX, PPP1CB, PLCG1, ZDHHC17, RFXAP, QPCT, EPRS1, ELMO1, SOCS3, OAT, CYFIP2, SH2D1B, CD82, ST3GAL5, PCID2, THBS1, AZIN1, IRAK3, RPS16, GNS, HLA-DRB5, TNFSF8, LSMEM1, USP24, HIGD2A, ALOX5AP, IFI27, TSPAN2, EXOSC4, CENATAC, HEG1, TCF7, USP36, PSME1, BCL2, TSHZ1, ROPN1L, ATP13A3, SRPK1, SPTLC2, SLC9D1, ZBTB25, GBP4, CRISP3, FOXN3, AGAP5, MCTP2, RASGRF2, H3C4, AQP9, BNIP2, MRTFB, DNAJC3, RBM25, ATP5MJ, DCAF16, OR52K2, PHF10, IVNS1ABP, MOB3A, GPR84, ZNF654, USP10, PPP1R3E, TLR5, FYN, ALMS1, SH2D1A, SERPINB10, CAMK2D, ZNF106, UGCG, ITGA2B, GNAQ, CD3E, KCNJ2, TRAT1, TUBGCP4, SLC25A40, FBXL5, TULP4, CD180, EIF4E3, HLA-DQB1, GRAPL, DCAF7, ADGRG3, PRKCQ, NFKBIA, MFSD6, RUNX3, NAA25, ZNF33B, RGS2, CD160, MPO, TP53I3, SLC38A2, NUP93, WDR36, FBXO21, TCTN3, TBC1D22A, SLC25A37, ZDHHC3, RCC2, NOMO1, GSTO1, CAPZA1, OTULINL, DHRS9, IL2RA, BIRC2, USP53, CCNB2, H2BC3, TTC39B, LDHA, SWT1, LGALSL, SMYD4, ASPH, NEDD4L, MOSPD2, GRAMD1A, SEH1L, GPCPD1, PRPF8, ARPC5, FIG4, USP12, STK39, NPIPB11, CYSLTR2, TRAF5, MPEG1, SYCP2, CD96, RBM28, UBE2W, SUMF2, SCIMP, DCP2, EMP3, CYB5B, SORT1, NBAS, GRINA, GRAP2, GYG1, TAGAP, RAB11FIP1, ATF7IP, MS4A6A, OMG, CD300LB, SAMSN1, ATP10A, H4C5, UBE2D1, ZNF146, EXOSC10, PLEKHA1, STXBP3, VPS52, PATJ, U2AF2, GFUS, CENPE, MTX3, ZNF831, H3C12, CCDC88C, CPEB4, DYSF, MAP3K4, NCAPD3, INPP4B, CHI3L1, PSIP1, ZNF827, CD3G, CNNM3, CERT1, METTL16, TMEM243, DTHD1, CDC42EP3, KIF11, APEX1, MAOA, APBA2, GBP5, LY6G5B, CX3CR1, H3C15, NEDD4, H3C2, FXYD5, SIRT5, PCMT1, UBE2H, MTA2, PAG1, SPN, PHC1, MAN1C1, SHOC2, XPO5, CHST11, PLAAT4, UBA7, VAPA, ICAM2, JAK3, HIP1, AGFG2, APMAP, NOMO3, CLSTN1, HLA-DMA, FGD4, SPRY3, GZMA, TIPARP, CD244, SLC43A2, PHTF1, TMTC1, NPIPB15, CPPED1, TSPO, NUP188, HPR, UBAP2L, ABHD13, RRAGD, TYW1B, ULK4, AKAP11, SGPP1, CEP85L, CD164, RPS23, TTC21B, PPIAL4D, ZNF528, EXOSC2, ZNF507, MRE11, LIMK2, P2RY10, TNFAIP6, NELL2, IL18RAP, PSMC6, SH3GLB1, GCA, GPATCH8, CTSW, CTNNAL1, MCEMP1, GPR174, CCR4, RABL2B, MFF, RHOF, IL18BP, MGAM, CD4, RIT1, DENND11, AGAP6, IKZF5, ADAM9, TAS2R30, SRSF7, JADE2, TMC6, DPEP2, SNRNP200, LRIG2, RNF125, SMN1, SEC62, RUMY4, CLEC1B, IL10RB, DNMT1, WIPI1, POMP, FCGR3A, RAB20, ADGRG1, ICOS, FKBP5, ZFP36L2, C19orf38, CR1L, MDN1, GK, PPIAL4C, SPTA1, HHEX, GK3, SCFD2, USP15, SMAD3, B3GNT2, JARID2, CD247, GLG1, CCR1, EOMES, BCL2A1, SQOR, NPIPA3, SIAH2, ZDHHC19, ATP11B, RETN, DSC2, FCER1A, ANKRD22, SIPA1L2, TULP3, ITK, ADHFE1, RFTN1, SCML4, BLOC1S1, ZNF649, KAT7, ACSL4, GSR, ITGB7, GMFB, GANAB, FYCO1, RAP2C, GPR27, PPIAL4E, MAP2K6, FAR2, DCAF1, LEF1, TNRC6B, KCNMA1, TANK, FCRL6, PPP4R2, MME, PPP2R3C, ERI1, OGFOD1, CTSO, SESTD1, ILF3, DYNC1H1, FTO, PPIAL4G, SLC26A8, FLVCR2, LTB, POC1B, NPTN, CEP78, CSTA, ASAH1, CCR3, LCN2, RBM19, TDRD9, EIF1B, RPS5, KIR2DL1, FOXN2, ITGB3, HCAR2, RSL1D1, PARP1, HPGD, KLRG1, GRAMD1C, PDZD8, CD3D, BRD10, ESYT2, PTEN, DDHD1, MBOAT2, XPO4, ZNF175, CCDC71L, HLA-DPA1, PPP3CC, SYNCRIP, UBL5, GOLGA8A, SRPRA, PCNX2, CD1C, TRIB2, PDSS1, ANKRD36, ARHGEF12, SARAF, MMP8, TMEM33, DHCR7, COPS2, CISD2, KIF14, FASLG, RPL18A, AKIRIN2, NBPF8, UCP2, H3C8, CAB39, ERGIC2, ZBTB40, S100P, PGS1, HNRNPLL, TGFBR1, PROK2, RSL24D1, HEATR1, PADI4, BST1, MS4A7, DDX60L, SLAMF6, CASP4, NARS1, HBD, RUBCNL, HLA-DOB, SRGN, CMTM5, RBMS1, HACL1, PIM2, SUCLG2, TAS2R31, IGF2BP2, PRF1, ARHGAP24, RHAG, TMEM138, MERTK, ZDHHC2, PTMA, CASS4, BTN3A3, ATP6V1C1, SNRPA, SGK1, FAM43A, AIG1, PIP4P2, G3BP1, POFUT4, TNFAIP2, PLD1, CLIC1, PDE5A, TAF7, H4C13, C9orf72, PIWIL4, NUP210, MCU, NFX1, SLK, EIF4B, PTBP1, DNAJC10, RNF10, ACSL1, CKLF, GABARAPL2, TP53, TAPBPL, PLBD1, NUSAP1, NUP205, PGLYRP1, ORM1, CPA3, LIPN, KLHL8, KIR2DL2, TAMM41, RNF141, FLT3LG, HNRNPDL, SHPRH, GALT, ATF7IP2, MAN1A1, HPSE, SLC71A2, IL7R, CYBB, HSH2D, ADGRE1, SATB1, MANSC1, AP3S1, SRSF11, TCN1, NPAT, NDUFB3, LTBP1, MILR1, TMEM259, ELAPOR1, CAMK1D, SEMA4D, HIVEP2, SLC60A2, GASK1B, ARHGAP25, CD22, PABPC4, F5, ACSL5, ARL11, SLC25A6, SLC51A, ADM, CCDC50, YLPM1, ARL8A, RABGEF1, PRKAR2A, PACS1, ATP10D, TTC27, LRPPRC, ACER3, GATA3, WDFY3, RPRD2, GPR183, CD200R1, NOB1, CREG1, CD63, IGIP, HLA-DPB1, RPS4X, AHSP, BMS1, CYP4V2, PLB1, HACD3, VSIG1, BTN3A2, FRY, ALCAM, FHIT, TWF1, MS4A4A, IPMK, PIK3AP1, FCGR1A, CLEC5A, TFRC, RAB8B, EXT1, ZNF134, INVS, ATXN7L1, PNPLA1, MED1, FCER2, CHD3, CD5, MARCKS, KCNA3, ACAD11, PADI2, SP140, NPIPB5, TBC1D9, JAK2, PHF20L1, FLOT1, BPI, ANKRD36B, KIF1B, ATP5F1E, PROS1, TIFA, NAIP, CLIC2, NMT2, RPS15, RPL14, HNRNPH1, CCSER2, EMILIN2, SLAMF1, ANXA1, QTMAN, INTS4, IL1R1, TRAF1, ARHGEF18, CEBPD, ZBTB24, GGA2, GAS7, SAT1, ETS1, FBXW2, ARHGAP17, LIN7A, BIRC3, FCGR3B, FGL2, SMPDL3A, CLTC, HLA-DRB1, ARHGAP18, BCAT1, MINDY2, AIM2, LY96, EFTUD2, ITPKB, BBS2, PRKCSH, ERO1A, ATP8B2, PPM1A, PLGLB1, SLC22A15, EIF3L, CYSTM1, TMEM260, NAMPT, IRS2, DENND4C, DPH6, TDP1, TRIB1, NDST2, VNN1, PPIAL4A, PRKCA, PREPL, LDB1, IL5RA, GIMAP1-GIMAP5, EIF3G, OLAH, SNX29, SLC39A8, PUM3, PPP1R3D, MAL, PDGFC, MMP9, CD52, CD79A, TAS2R13, GADD45A, CGAS, MAP1LC3B, EPS15L1, CTCF, PPM1K, TYW5, RUNX2, AGAP9, TNIK, ZNF506, IRAK4, NOL11, SCN9A, LAMTOR3, RPS2, CLEC12A, NFATC2, RBM14, COG5, ATM, ZMYND11, CPD, HLA-DMB, IL10RA, STAT4, NFE2, P2RY8, POM121C, RNASE6, ABCD2, TAS2R40, NCOA5, ZNF267, SIGLEC9, TMED8, OXA1L, CSNK1A1L, UTRN, LCK, HSPA9, NOP58, FBXO30, ZNF589, ZNF26, NDUFB2, LIG4, LEPROTL1, NUCLEOLIN, TAX1BP1, BCL6, TXNIP, NIPAL3, RPTOR, DPP4, CASK, ITM2A, CCNA1, RLIM, ANXA6, AMD1, LTA4H, TARP, SRRM1, SAMD8, SSBP2, TRIM44, ARL4C, TBC1D8, ATIC, FLOT2, ANXA3, SERPINB1, TLE5, CD274, PYHIN1, GZMH, HLA-DQA1, SULF2, WDR43, CD2, SYNJ2BP-COX16, TMCC2, CDC50A, GBGT1, METTL9, PRPS1, MCTP1, MRPS27, B3GNT5, TNFSF13B, ASCC3, TFPI, CCR7, CYRIB, SSRP1, H2AC21, ZNF438, SLC49A4, KANSL1, FLT3, ZZZ3, QSOX1, KL, ITGAM, ECHDC3, RABEP1, ZNF600, TNRC6A, VSTM1, BLOC1S2, PLCB1, MSL3, OLFM4, DR1, FNBP4, ALOX5, MLLT3, GALNT2, TMC8, CD44, SIDT2, PLXNC1, CHMP2B, ARG1, SLC7A6, DRAM1, SFI1, DPF2, NSUN6, TUBGCP5, MTERF4, CA4, ADA2, SPICE1, RNASE2, RPS3, WDR82, FMNL3, HEATR5B, S1PR5, YOD1, EIF4G3, EXOC6, FGFR1OP2, REPS1, IKZF3, USB1, CLCC1, CKAP4, ALG13, OSCAR, ACSL3, TTC3, ELL2, KPNA4, ITPKC, UBIAD1, AMPD2, MYBL1, ESYT1, ATP8B4, CACNA1E, UTP20, HAUS4, SYNE1, ANAPC1, NFKBIZ, CHMP7, LACTB, DLGAP5, TMT1B, IFNGR2, TRPS1, MYL12A, LYPLA1, SLC44A1, HNRNPA1, RHOU, MXI1, MCUB, IER3, KLF14, EEF2, GPR141, NOL4L, DDAH2, RANBP9, SSH1, ASPM, USPL1, XK, CCDC141, LDLRAP1, PLAC8, CEACAM1, SYNRG, FAM117B, STOM, PDPR, CLEC4E, CLNS1A, MYCBP2, TMEM167B, KLHL2, HLA-DRB3, MAP3K8, TMEM181, SP140L, ZFYVE16, ZKSCAN8, APOL3, PDE7A, XCL2, AKT3, PVRIG, CCL4, CASP5, CLIC4, MKI67, TMEM63A, HNRNPH3, THOC1, HMGN3, BUB3, ITGA6, ROCK1, HAL, CCNA2, KIR2DS4, SCYL2, NUP214, CIRBP, PEBP1, SIRPD, INSIG2, SLFN12L, NPIPA5, THADA, GPR42, ZNF281, TAS2R4, CAMK4, MAML2, UBA6, FAM78A, SNX16, SLC36A1, DPY19L3, GSKIP, TGFA, SLC25A24, LTF, DGKA, RIOK3, CDR2, NOP53, H3C7, FFAR3, HLA-DQA2, USP28, CLEC4D, SIPA1L1, PRKX, KMT2A, NOLC1, NOMO2, CD27, ZNF609, CARD11, CD40LG, SLCO4C1, BACH2, PLEKHG3, DET1, MS4A1, DEFA4, POLA2, CCDC6, MBNL2, METTL2A, ANLN, HYCC2, IPO9, NT5DC1, HSPA8, SCPEP1, PTPN4, PLEKHG1, CBLB, IL1R2, FFAR2, TCAIM, CEACAM8, CHMP5, HGF, CRTC3, ACVR1B, HSP90AB1, TLR7, PIK3CB, MEF2A, IFNGR1, TPT1, ENTPD7, FAM20A, NLRC4, SOS2, SDAD1, RACK1, H3C3, RAD50, LDHB, S100A9, VNN2, SLFN5, MS4A14, PPM1M, MAPK6, LAS1L, DCPH1, GYPA, SKIL, CCDC126, DDIAS, ST6GAL1, STRBP, SF3A3, RTN3, RPS28, B4GALT5, S100A8, ATP1A1, TESPA1, TLR1, FNDC3B, PDCD4, EMB, OLR1, VPS13C, NBPF1, GRB10, KLRC2, ST3GAL4, DGLUCY, CDC25B, VPS54, VASP, CD74, EEIG1, AK2, SIGLEC14, ABI3, ECI2, SHOC1, NUP160, QRSL1, CCL5, GCNT4, SERINC5, HMGB2, KIR2DL3, KLRC3, RHOT1, CWF19L2, LPGAT1, PBXIP1, TYW1, CLEC2D, MDFIC, TAS2R43, IL2RB, EXOC2, ELP4, SPTAN1, ITGAL, PLEKHO1, GCSAM, TANGO6, XRCC4, SHISAL2A, LPCAT2, ADGRE3, RNF4, RGS18, TENT4A, CEP55, TPCN1, RFX7, TP53I11, RPS19, GLRX5, CIITA, RBM26, BCL11B, TXK, KDM1A, NUDCD3

Column: biol-2022-0549-st.xlsx-TableS9-Table_S9_Expression_profiling_of_the_514_iron-related_metabolism_genes_in_the_four_datasets
Caption: Supplementary Tables
Genes (507): HEBP1, FTMT, DNM2, CTNS, CYP26A1, OPTN, HFE, CALR, ERFE, POLD1, UQCRFS1, HPX, MYC, MOSPD1, JMJD6, SLC46A1, ATP6V0E2, RAB11B, BTRC, TNS1, HBB, HRG, NCOA4, ATP6V0B, ENDOD1, ICAM4, ATP6V0A4, UBAC1, CYP4F2, CYP2A7, TMCC2, KLF1, CDK5RAP1, KDM7A, ATP6V0A1, GLRX2, CCND1, ATP6V1D, CYP11B2, CYP2C19, H4C3, ELL2, FOXO3, CYP24A1, CAST, GCLC, CYP2B6, RBM38, TRAK2, HAAO, ATP6V1G2, VEZF1, NUDT4, ASNS, CYP20A1, BLVRA, ATP6V1C2, CCNB1, SLC4A1, CYBRD1, SRI, CDC27, CYP21A2, DPYD, SLC30A1, SYNJ1, CP, TFAP2A, CYP1B1, POLE, HAMP, SLC48A1, SIDT2, ATP6V0D2, FBXL5, KLF3, SLC2A1, CYP2C9, CYP4A22, UBA52, SCARA5, APBB1, SLC11A1, CYP3A43, CYP2C18, ACSL6, CYP3A5, ALKBH1, ABCB6, OSBP2, LCN2, XDH, TTC7A, BTG2, ALAS2, CYP26B1, SC5D, RIOK3, FBXO9, CLTC, PRIM2, SLC25A38, BACH1, AMBP, CYP4F12, HBA1, STEAP1, CAND1, FTO, PLOD2, CYP2S1, BMP2K, CCDC28A, EIF2AK1, PC, TPH2, BSG, NDUFS1, EXO5, STEAP4, RAP1GAP, CYP51A1, LRP10, CISD3, OGFOD2, MELTF, SLC30A10, PICALM, BCL2, CH25H, EPB42, FAXDC2, CTSB, TYW1B, PLOD3, ETFDH, NFE2, TYR, FOXJ2, HJV, MDM2, AGMO, TRIM58, FTHL17, TET1, ACP5, C3, PSMD9, FBXO34, PAH, ATP6V1C1, HBA2, GYPB, BECN1, CYP11A1, PTGIS, SLC25A28, TMEM14C, CDR2, ATP6V1H, ALOXE3, TCIRG1, GAPVD1, ISCU, ABCG2, SLC6A8, SLC40A1, RBM5, ALOX12B, ADD1, RHAG, PPOX, PHF2, P4HA3, POLA1, IGSF3, ABCE1, CYP17A1, TMLHE, GYPE, RAD23A, CYP27B1, BRIP1, CYP1A1, P4HA1, KEL, BMP6, SLC66A2, CYP4Z1, SCD5, ACO2, TPH1, TBXAS1, P4HTM, NDUFS2, ATP6V1A, AOX1, CYP1A2, ATP6V0C, MAP1LC3A, TMPRSS6, FDX2, CA1, CLCN3, UROS, DMTN, ALOX12, CISD1, TYW1, NFU1, NR3C1, PPAT, TOP1, NNT, FN3K, PPEF2, MARCHF8, CYP27C1, CYP4V2, RNF123, NDUFS7, SLC25A39, NARF, CYP7B1, ATP6V1G1, CIAO3, GYPC, HDGF, CYP2E1, MT2A, HAGH, ATP6V1E1, TTYH1, ARHGAP1, TAL1, AGPAT4, SLC39A14, RHD, PHYH, VMA12, AQP3, STEAP3, ALKBH3, PPEF1, ERCC2, COX10, SLC7A11, MOCOS, BBOX1, EZH1, IREB2, GLRX3, HIF1A, CYP39A1, SLC25A37, CYP4F11, RSAD1, HMOX1, TET2, ALKBH8, HEPH, MMGT1, MXI1, E2F2, COX15, HBD, GYPA, EPB41, H1-0, MSMO1, NEK7, RSAD2, ADI1, LPIN2, P3H3, SFXN1, TFF1, NFE2L1, ATP13A2, SLC22A17, SLC6A3, SLC11A2, CYP2A6, ARL2BP, BCAM, NUBP1, CYP2R1, FXN, TCEA1, RCL1, FLVCR2, TRIM10, UBB, NDFIP1, CPOX, ABAT, YPEL5, HTATIP2, MCOLN1, TENT5C, ATP7A, CYP3A4, PHF8, MBOAT2, MAP2K3, BTBD9, MARK3, DCUN1D1, FTL, MUTYH, REV3L, EGLN2, CYP19A1, TSPO, HBZ, LTF, PGLS, ATP6V1F, EPOR, LMO2, ALOX5, CYP8B1, CIRSR, DCAF10, NECTIN1, P4HA2, CYP4A11, OGFOD1, SPTA1, FDX1, UGT1A4, IFNG, CA2, CCND3, CYP2D7, AHSP, TFRC, GDF2, FA2H, ATG4A, MGST3, GCLM, CYP2W1, TYW5, HYAL2, UROD, CYP2C8, SMOX, GATA1, SKP1, SRRD, CYP46A1, RIOX1, RRM2, HBQ1, ATP5IF1, PIGQ, CIAPIN1, DRD2, NDUFV1, GMPS, HMOX2, ATP6AP1, LIAS, SDHB, CYP4F22, SLC10A3, NDUFV2, PLOD1, CYP2J2, EPAS1, SELENBP1, ATP6V1E2, BNIP3L, RPS27A, CYP2U1, CTSE, TFDP2, ADIPOR1, CYP3A7, FTH1, GDE1, NDUFS8, MKRN1, ISCA1, HTRA2, TH, SMAD4, KAT2B, LAMP2, SOD1, ADD2, PPP2R5B, CYP4B1, REP15, DNA2, ALAS1, CYP2F1, CYP11B1, UBC, SPTB, TMEM9B, MINPP1, FTCD, ALDH6A1, TSPAN5, LMTK2, EGLN1, TET3, SEC14L1, KDM3A, NUBPL, ASIC3, SNCA, HMBS, CAT, C1QA, VMA22, CLIC2, STEAP2, MFHAS1, CYP26C1, TSPO2, TF, ATP6V1B1, ATP6V1G3, CYP2A13, ATP6V0D1, NUBP2, B2M, P3H1, CYP27A1, TFR2, DCAF11, RTEL1, CDKAL1, ACKR1, ATP6V0E1, ALOX15B, SLC6A9, HEPHL1, TNRC6B, SLC22A4, GLRX5, UGT1A1, RNF19A, MIOX, CYP7A1, ETHE1, CDO1, MOCS1, FLVCR1, ACO1, G6PD, RANBP10, ATP6V0A2, BLVRB, CUL1, RHCE, MPP1, XK, CISD2, PDX1, ABCB7, ERMAP, DNAJC24, NEDD8, P3H2, NEO1, FECH, ATP6V1B2, DOHH, ALOX15, ANK1, BDH2, CYGB, SDCBP, SCD, HIF1AN, ISCA2, CYP2D6, BPGM, RFESD, ALDH1L1, KHNYN, IBA57, EGLN3, ELP3, UCP2, ALKBH2, CYP4X1, AIFM3, CYP4F8, CYP4F3, FBXO7, XPO7, PRDX2, NTHL1, ALAD, USP15, DAAM1, DDX11, MYL4, ARHGEF12, MARCHF2, PDZK1IP1, OGFOD3
